Paper: PMC4009234
Source: Rummagene, which extracts columns of genes from supplementary tables. Genes are given as human symbols even where the study used another organism, and not in the table's order.

Column: JST2014-962962.nxml--Gene_symbol
Caption: in different mammalian systems at the mRNA and/or the protein level is provided in **Table 1**  List of genes that are reported to be transcriptionally and translationally regulated by FGF-1 in humans and other mammalsAPOEBAMBICCND1CDK5R1CDKN1ACEBPACEBPBCOX2EGR1FOSJUNJUNBMDM2MMP14MMP9MYCNOS2PLAUPPARGSLC2A4THY1TNFRSF12ANGFVEGFAACPL2ARG1ATP2A2AXIN2BGLAPCTSCDKK3DLL1DUSP1DYNC2LI1EDNRAEFNB1ELF4FASNFGF1FGF7FN1FZD1FZD2FZD7FZD8F3GADD45AHBEGFHMGA2IBSPIGF1IGF2IGF1RIGF2RIGFBP4IL4IRS1LAMA3LRRC17MITFMMP13MMP3MSH6MSX2NID2NOTCH1NR1H3ODC1PDGFAPFKLPLATPLAURPLFPMEPA1PNRC1POSTNPPIAPRICKLE1PRPHPTPRERUNX2SCGB1A1SDC1SERPINB1SERPINB2SERPINE1SFRP1SFTPCSOCS1SOCS3SOX2SPP1SPRY1SPRY2SPRY4S1PR3TCF3TCF4TGFATGFB2TGFBR3THBS1TIMP1TIMP3VIMADIPOQCCNE1CTNNB1HMOX1MMP7PKMYT1PLIN1PTGISPTGS2RELARHOASOX9WEE1CDH2GAP43
Genes (119): CEBPA, SCGB1A1, MMP13, FZD7, PMEPA1, APOE, HMOX1, BGLAP, TGFB2, EFNB1, GAP43, EGR1, IGFBP4, TIMP1, FASN, PPARG, PTGS2, FZD8, PTGIS, NOS2, TCF4, JUN, PDGFA, ATP2A2, MSX2, SPP1, PLAUR, SLC2A4, NID2, BAMBI, PLAT, PKMYT1, IGF2, DUSP1, CCNE1, HMGA2, SOX2, RHOA, PTPRE, DYNC2LI1, PXYLP1, IGF1, DKK3, HBEGF, SERPINB1, VEGFA, TIMP3, PRPH, RELA, FZD2, GADD45A, IBSP, MMP9, MITF, PPIA, DLL1, EDNRA, MMP14, PRICKLE1, CTNNB1, VIM, SERPINB2, THBS1, SPRY2, SFRP1, SPRY4, PFKL, SOCS3, SOCS1, CEBPB, WEE1, PLIN1, MMP7, NOTCH1, SFTPC, CDK5R1, NGF, ELF4, THY1, RUNX2, MSH6, SDC1, ARG1, TCF3, PNRC1, FGF7, TGFA, MT-CO2, IGF1R, NR1H3, SOX9, S1PR3, FN1, FGF1, POSTN, LAMA3, FZD1, CDH2, MYC, IRS1, TGFBR3, FOS, JUNB, LRRC17, CCND1, F3, SPRY1, MDM2, ODC1, SERPINE1, IL4, AXIN2, CDKN1A, ADIPOQ, CTSC, IGF2R, PLAU, MMP3, TNFRSF12A
